Paper: PMC11395444
Gene lists read by software from the paper's tables and supplementary files (Rummagene). Names were converted to human gene symbols, whatever the organism studied; row order is not kept.

Column: ijms-25-09212.nxml-Table_3-Gene
Genes (11): INSR ERBB3 YAP1 AMHR2 AMH THADA DENND1A LHCGR HMGA2 FSHR TOX3
